Source: Rummagene, which extracts columns of genes from supplementary tables. Genes are given as human symbols even where the study used another organism, and not in the table's order.

Genes (782): ABCA10 ABCB11 ABCC11 ABCD3 ABHD5 ABI3BP ABLIM1 ACAA2 ACAD10 ACAD8 ACOD1 ACOXL ACP7 ACSL1 ACSL4 ACSM6 ADAM12 ADAM17 ADAM23 ADAM9 ADD3 ADGRF1 ADGRF3 ADGRG1 ADGRG3 ADM ADSS2 AGAP4 AGAP6 AGTPBP1 AHCYL1 AHI1 AIF1L AK9 AKAP12 AKAP4 AKAP9 AKIRIN2 AKR1C1 AKR1C2 ALAS1 ALB ALDH1A1 ALDH6A1 ALDH8A1 ALPK2 AMACR AMDHD1 AMPD3 ANKRD28 ANKRD6 ANKUB1 ANXA1 ANXA2 ANXA3 AP1AR AP1M1 APLF APMAP AQP9 ARHGAP17 ARHGAP42 ARHGAP5 ARHGEF3 ARHGEF4 ARHGEF6 ARMH1 ARMH2 ARSB ASB17 ATOSA ATP10D ATP4B ATP9A AVPI1 AXDND1 B4GALT4 BAALC BBX BCAP29 BCL2L14 BDH1 BDKRB1 BHMT BLOC1S6 BMPR1B BTG1 C12orf60 C1QTNF9 C3 C3AR1 C5AR1 C6orf141 C9orf72 CACNA1D CALB1 CALD1 CAMSAP2 CAPRIN2 CASP4 CAT CATSPERE CAV1 CC2D2B CCDC125 CCDC138 CCDC144A CCDC178 CCDC186 CCDC83 CCK CCL20 CCNJL CD101 CD300E CD302 CD38 CD44 CD55 CD86 CDA CDC14B CDC42EP3 CDCA7L CDH11 CDKL2 CDO1 CDS1 CDYL2 CEACAM1 CEBPE CENPQ CEP162 CERKL CERS3 CFAP221 CFAP36 CFAP54 CFAP69 CFH CFHR1 CFL2 CHI3L1 CHI3L2 CHRNA10 CIMIP6 CLC CLCN4 CLEC12A CLEC4A CLEC4C CLEC6A CMKLR2 CNDP1 COL28A1 COL5A2 COL6A3 COLGALT2 CORIN COX7A2L COXFA4L3 CPA4 CPD CPLANE1 CPM CPNE6 CR1 CRIP3 CRISP3 CRISPLD2 CRLF3 CRP CSF1R CSF3R CSGALNACT1 CSGALNACT2 CSMD1 CSRP2 CSTA CTSK CTSS CUBN CXCL8 CYFIP2 CYP19A1 CYP3A43 CYP3A5 CYP3A7 CYTIP DACT2 DAPL1 DAPP1 DCPH1 DDI2 DDR2 DDX4 DENND1B DENND3 DENND5A DEPTOR DHRS9 DIO1 DIRAS3 DKK4 DLEC1 DLGAP1 DLGAP2 DMGDH DMKN DNAAF1 DNAH10 DNAH12 DNAI4 DNAJC13 DNAL1 DOCK5 DPYD DRAM1 DRC11 DRP2 DTNA DUSP16 DYSF E2F7 ECHDC1 ECHDC2 ECSCR EEA1 EFCAB13 EFCAB3 EFCAB5 EGF EGLN1 EGR1 EHD4 ELK4 ELOVL3 EMB EML1 EML5 EML6 ENPP2 EPB41L5 EPDR1 EPPIN EPS8 ERBIN ERO1A ERRFI1 ESR1 ESRP1 ETS2 ETV1 EVA1A EXD1 EXOC6B EXPH5 EZR FAM107B FAM153A FAM162B FAM180B FAM217B FAM221A FAM8A1 FAR2 FARP1 FBLN5 FBN1 FBXW7 FCAR FCGR3A FCRLA FDX1 FEM1C FER1L6 FERMT2 FGD3 FGFBP2 FGL1 FGR FH FHIP1A FIG4 FMO2 FNDC3B FNIP2 FOS FOSL2 FOXG1 FPR2 FRMD6 FRY FXYD2 FYB1 GABRA2 GAL3ST1 GALNT3 GAN GBP2 GCC2 GCH1 GK GLIPR1 GLRX2 GLYATL3 GNB4 GNL2 GNLY GNS GOLGA1 GP9 GPD2 GPNMB GPR84 GRAMD1C GRHL1 GRIN3A GRK3 GRM1 GSAP GSG1 GSTA1 GSTA3 GXYLT1 GYG1 H6PD HAL HAND1 HDAC9 HEATR5B HEPHL1 HERC4 HES2 HFE HHAT HIF3A HK2 HMCN1 HMGN5 HMSD HOATZ HORMAD1 HOXA13 HP HPF1 HPGD HPS4 HSD17B2 HTR2A HYDIN IDO1 IFNL1 IFRD1 IL13RA1 IL18R1 IL18RAP IL1RAP IL1RN IL22 IL31RA IL4R IL6 IL6R INPP4B IPCEF1 IQCJ IRAG2 ITGA10 ITGA8 ITGAL ITGAV ITGAX ITGB2 ITK JAML KANK4 KCNK18 KHDC1 KIAA0408 KIAA1549L KIDINS220 KIF1B KIF27 KITLG KLF5 KLHL15 KMO KRT24 KRT31 KRT33B KRTAP19-3 LACTBL1 LAIR2 LAMA1 LAMA2 LAMP2 LAPTM4A LARP4B LCN2 LCOR LEKR1 LGALS14 LHX9 LIMS1 LIN28B LITAF LMOD3 LNPK LOC102724197 LONRF2 LPGAT1 LPO LRP2 LRRC37A3 LRRC3C LYZ MAOB MAP2K6 MAP3K2 MAP3K7 MAP3K7CL MAP3K8 MAP7D3 MAPK13 MAPK14 MARCHF10 MARF1 MAST2 MAT1A MBP MCF2 MCF2L MCL1 MCTP1 MCU ME3 MED8 MEF2C MEFV MEIS1 MEIS2 MELTF METTL9 MIA2 MICU3 MLKL MMP27 MMP7 MMUT MNDA MPP4 MPZL2 MS4A6A MSRA MSRB3 MTARC2 MTRR MTTP MTUS1 MTUS2 MUC13 MYBL1 MYBPC1 MYH15 MYL11 MYLK4 MYO1F MYO5A MYO7B MYOM1 MYPN N4BP1 NAALAD2 NAF1 NAMPT NAV2 NCF2 NCOA4 NEB NECAP1 NEDD9 NEK3 NEMP1 NFIL3 NFKBIZ NID2 NLRC4 NLRC5 NOL4 NOMO2 NOMO3 NOP10 NOTCH2 NPC1 NPNT NR3C1 NR4A2 NRBF2 NRCAM NRXN3 NUFIP2 NUMB NUPR2 OASL ODAD2 OLAH OLR1 OR52E2 OR6B2 OR8D2 ORM1 ORM2 ORMDL1 OSBPL1A OSBPL6 OSCP1 OSGIN2 OSR2 P2RY1 PACRG PALLD PAPSS1 PAXBP1 PCDHA1 PCGF6 PCNX1 PCNX2 PDE4D PDLIM5 PDP1 PEX3 PF4V1 PGM3 PHAF1 PHLDA1 PHLDB2 PI3 PIH1D2 PKM PKNOX2 PKP2 PLAAT5 PLAUR PLBD1 PLCL1 PLEK PLEKHG1 PLIN2 PLIN3 PNRC1 POLA1 PPARG PPIL6 PPP1R17 PPP1R2 PRDM7 PRG2 PRKG2 PRLR PRMT5 PRNP PRRT4 PRSS35 PRUNE2 PTGER3 PTP4A1 PTPN22 PTPN3 PTPRE PYGL QPCT QSOX1 R3HDM1 RAB27B RAB29 RAP2C RAPH1 RASGRP1 RASSF8 RBP7 RELB RETN RETREG1 RFPL4AL1 RGL1 RGS2 RIMS1 RIN2 RLIG1 RNASE2 RNF135 RNF149 RNF182 RNF20 ROPN1L RORA RP2 RPGRIP1 RPH3A RPS6KA3 RSU1 RTN3 RTRAF RUFY3 S100A11 S100A8 S100P S1PR1 SAGE1 SAT1 SATB1 SC5D SCAF11 SCEL SCG2 SCN7A SCNN1A SCUBE2 SDC4 SDCBP SEC61G SELP SERAC1 SERINC1 SERPINB10 SERPINB12 SERPINB13 SERPINB9 SERPINE2 SERPINI1 SERPINI2 SESN1 SETD7 SH3BP5 SHOC1 SHROOM3 SIK1 SIKE1 SIRT1 SKAP1 SLA SLAMF1 SLC10A6 SLC12A2 SLC12A6 SLC16A1 SLC16A4 SLC1A3 SLC22A15 SLC22A16 SLC25A24 SLC25A27 SLC26A2 SLC26A3 SLC26A4 SLC26A8 SLC35D1 SLC38A1 SLC39A6 SLC41A2 SLC45A2 SLC51A SLC7A11 SLC7A7 SLU7 SMAD1 SMARCA1 SMG1 SNX18 SOAT1 SOD1 SOD2 SPATS2L SPPL2A SPTAN1 SPTBN1 SPTSSA SRFBP1 SRGN ST18 STARD13 STK39 STOM STX11 SULF1 SYNE1 SYNE2 SYT11 SYTL3 TAB3 TADA2A TANK TAPT1 TAS2R40 TASL TCIM TCN1 TCP11L2 TDRD7 TDRD9 TEKT3 TENM1 TEX15 TFEC TG TGFBR3 TGIF1 TIMM23 TIPRL TKT TLN2 TM2D2 TMCC3 TMEM106A TMEM130 TMEM184C TMEM52B TMEM67 TMPRSS11D TMSB4X TMX4 TNFAIP3 TNFAIP8 TNFRSF10B TNFRSF9 TNFSF10 TNPO1 TP53I11 TPH2 TPM4 TRAF3 TRIB1 TRIB2 TRIM36 TRIM67 TRIM9 TSPAN8 TSPYL1 TTC27 TTC39C TUT7 UAP1 UBAP1L UBE2D1 UBN2 UBQLN2 UBXN2B UGP2 UGT2B4 UPP1 USP33 USP38 VAMP1 VAMP3 VCAN VCPIP1 VEPH1 VIM VNN1 VNN2 VPS4B VPS8 VSNL1 VSTM1 VWA5A WASHC2A WDR19 WLS XAGE2 XPR1 YPEL5 ZBTB21 ZBTB41 ZC3H12C ZDBF2 ZFX ZFYVE26 ZKSCAN8 ZNF391 ZNF589 ZNF680
Column: oncotarget-06-18534-s002.xlsx-significantly_upregulated-Name
Caption: vs P30 and 949 protein coding RNAs and 155 lncRNAs in P30 vs CEBPA (**Supplementary Information, Tables S1**)

Genes (246): ABCB6 ACVRL1 ADAMTS14 ADAMTSL4 AGRN AHNAK ALAS2 AMHR2 ANK1 ANO9 APOE AQP1 AQP10 AQP3 ARRB1 ASAP3 ASIC1 ASNS ASS1 ATP1B2 ATP2A3 ATXN2L B4GALNT1 BCAM BCL2L1 BLVRB BNIP3L BSG CA8 CACNB3 CALM3 CAMKV CARS1 CAVIN1 CD79B CDC42EP1 CDK18 CDK2 CDT1 CELSR2 CFAP210 CIRBP CKB CLDND2 CLEC4M COL18A1 COL6A1 COX6B2 CREB3L1 CXXC5 DDIT4 DECR2 DPEP1 ECM1 EFNA1 EIF4EBP1 ELP6 ENDOD1 ENHO EPOR EPRS1 ERCC2 ERMAP ESPL1 ESYT1 FAIM2 FAXDC2 FDXR FGFR3 FHOD1 FKBP10 FSCN1 FUT1 GALNT16 GATA1 GBGT1 GCAT GFI1B GFUS GPR162 GSE1 GSTM3 GSTP1 GYPA GYPC GYPE H3-3A HBG1 HDAC10 HEMGN HEPACAM2 HID1 HMBS HOXB9 HRC IARS1 ICAM2 ID3 IDH2 IFI27 IKZF4 IL17RC INHBE INPP5J INTS6L ISYNA1 KCNAB2 KCNN1 KCNN4 KEL KIF5A KLF1 KLHDC3 KLHDC8B KLK8 KLRC4 LAMA5 LAMB2 LCN10 LEFTY1 LGALS1 LGALS3BP LRRC4B LTBP3 LTBP4 LYL1 MAN2A2 MAP1A MAP1B MDK MICAL2 MIMS2 MPP1 MPP2 MRAP2 MRC2 MTA2 MTCL2 MTHFR MTSS2 MXRA8 MYADML2 MYBL2 MYL4 MYO18A NARF NBEAL2 NECAB3 NES NHSL3 NLGN2 NPRL3 NRXN2 NSMF NUCB1 NUCKS1 NUP210 NXF3 OSBP2 PACSIN1 PALM3 PCYOX1L PFKFB4 PHGDH PIEZO1 PIM1 PIM2 PLCB2 PLEKHB1 PLOD1 PLXNB2 PLXND1 POLE PPOX PPP1R15A PRKAB1 PROS1 PSRC1 PTGS1 PTK7 PTPRF PTPRS R3HDM4 RAB1B RAP1GAP RBP5 REEP2 RHAG RHD RIPOR3 RNF144A RNF157 SACK1A SAMD14 SCG3 SDC3 SELENBP1 SERPINB6 SERPINF1 SERPINH1 SIPA1 SLC12A7 SLC1A5 SLC25A39 SLC29A1 SLC2A1 SLC44A2 SLC4A2 SLC6A9 SLC7A5 SPTB SREBF2 ST3GAL2 ST3GAL5 ST6GALNAC1 STMN3 TAL1 TENT5C TESC TEX19 TFR2 TGM2 TIE1 TK1 TMC6 TMEM9 TMIGD2 TMT1A TNNT1 TPI1 TRIM29 TSPAN32 TXNIP UBAC1 UBE2T UCP2 UNC13D UROD UROS VANGL2 WNK4 YARS1 YIF1B ZMIZ1 ZMYM3 ZSWIM5
Column: oncotarget-06-18534-s002.xlsx-significantly_downregulated-Name
Caption: vs P30 and 949 protein coding RNAs and 155 lncRNAs in P30 vs CEBPA (**Supplementary Information, Tables S1**)

Genes (43): ADAM8 ADGRG1 ADGRG3 ADGRG5 ANXA3 ARHGEF6 CELF2 COLGALT2 CRISP3 CSF1R CSF2RB DHRS9 DMKN DOP1B FADS1 FCGR2A FCRLA FYB1 GALM GBP2 GPR85 IRAG2 ITGAM ITGB2 JAML KCNH2 KIRREL3 MS4A6A MTARC2 MYB NCOA7 NNMT OR56B1 ORM2 PGD PLEK PRG2 PTPN3 PTPRC RALGAPA2 RUNX1 S100A8 S1PR1
Column: oncotarget-06-18534-s004.xlsx-upregulated-Name
Caption: 949 protein coding RNAs and 155 lncRNAs in P30 vs CEBPA (Supplementary Information, Tables S1–**S3**)

Genes (13): AKR1C8 ALAS2 ARMH2 FAIM2 FBLIM1 FBLN2 HBG1 HEMGN HEPACAM2 LCN10 MGLL RHAG SLC30A10
Column: oncotarget-06-18534-s004.xlsx-downregulated-Name
Caption: 949 protein coding RNAs and 155 lncRNAs in P30 vs CEBPA (Supplementary Information, Tables S1–**S3**)

Genes (200): ABCC4 ABHD2 ACVRL1 ADAM8 ADAMTS14 AGRN AHNAK ALOX5 AMHR2 ANKRD27 ANO9 APOBEC3C APOC1 ARHGEF2 ASIC1 ASNS ATF4 ATP1B2 ATP2A3 ATXN2L BCAM BCL2L1 BCOR BLVRB BNIP3L BSDC1 CA8 CACNB3 CALM3 CARS1 CAVIN1 CBFA2T3 CCND3 CDC42EP1 CDC45 CDK18 CDK2 CDT1 CELSR2 CFAP210 CIRBP CKB CLEC4M CMBL CMPK2 CSF2RB DDIT4 DEF6 DEK EIF4EBP1 ELP6 EPRS1 ERMAP ESPL1 ESYT1 FADS1 FAM117A FAXDC2 FDXR FGFR3 FSCN1 GALNT12 GALNT16 GALNT6 GATA1 GNAI2 GP1BB GPR162 GRK2 GSE1 GYPA GYPC GYPE H2BC12 H3-3A HBA1 HMGA1 HMGN2 HOXB9 HSPG2 ICAM2 IDH2 IKZF4 INPP5J INTS6L ISYNA1 ITGAM KCNH2 KCNN1 KCNN4 KIFC3 KLF1 KLHDC3 KLRC4 LAMB2 LGALS1 LGALS3BP LIG1 LRCH2 LRRC4B LTBP3 LTBP4 LY6E LYL1 MAN2A2 MAP1A MAP1B MARCKSL1 MAZ MBOAT7 MCM2 MCM7 MICAL2 MPP1 MTA2 MTCL2 MTHFR MYB MYBL2 MYL4 NARF NBEAL2 NET1 NHSL3 NMU NUCB1 NUCKS1 NUP210 PFKFB4 PIEZO1 PIM1 PIM2 PKMYT1 PLCB2 PLEC PLEKHB1 PLXNB2 POLE PPOX PPP1R15A PRKAB1 PSRC1 PTGS1 PTK7 PTMA QPRT R3HDM4 RCSD1 RFK RIPOR3 RNF144A RNF157 RTN2 SACK1A SAMD14 SDC3 SELENBP1 SERPINF1 SIPA1 SLC12A7 SLC1A5 SLC25A39 SLC29A1 SLC44A2 SLC4A2 SLC6A9 SPTB SPTBN2 SREBF1 SREBF2 ST6GALNAC1 STAT5A STMN3 TAL1 TFR2 TIMELESS TK1 TLE2 TMCC2 TMEM9 TMT1A TNNT1 TPI1 TSEN15 TSPAN32 TUBA1B TXNIP UBAC1 UBE2T UCP2 UHRF1 UNC13D UNC5B UROD YARS1 YIF1B ZMIZ1 ZMYM3 ZMYND8 ZWINT
Column: oncotarget-06-18534-s003.xlsx-significantly_upregulated-Name

Genes (732): A2M ABCA10 ABCB11 ABCD2 ABHD5 ABI3BP ACAD10 ACAD8 ACADL ACOD1 ACOT12 ACSL1 ACSM6 ACTG2 ADAM12 ADAM9 ADAMTS12 ADD3 ADGB ADGRF1 ADGRF3 ADGRG3 ADM ADSS2 ADTRP AGAP4 AGAP6 AGBL2 AGTPBP1 AHCYL1 AHI1 AIF1L AK9 AKAP12 AKAP9 AKR1C1 AKR1C2 AKR1D1 AKTIP ALAS1 ALB ALDH1A1 ALDH6A1 ALDH8A1 ALPK2 ALPL AMPD3 ANK3 ANKRD6 ANKUB1 ANXA1 AOX1 AP1AR APLF APMAP APOBEC3A APP ARHGAP17 ARHGAP42 ARHGEF3 ARID5B ARMC12 ARMH1 ARMH2 ASB17 ATF3 ATOSA ATP10D ATP2C1 ATP4B ATP6V0D2 AVPI1 AXDND1 B4GALT4 BAALC BACH2 BCAP29 BCAR3 BCL2A1 BCL2L14 BCL6 BDH1 BDKRB1 BHMT BTG1 C12orf60 C1QTNF9 C3 C3AR1 C4BPA C5AR1 C6orf141 C9orf72 CACNA1D CALB1 CALD1 CAMK4 CAMSAP2 CAPRIN2 CASK CASP4 CASP5 CAT CATSPERE CC2D2B CCDC125 CCDC138 CCDC144A CCDC149 CCDC186 CCDC40 CCDC83 CCL20 CCNJL CCNYL1 CCR3 CD109 CD38 CD44 CD55 CDC14B CDC20B CDC42EP3 CDH11 CDH26 CDS1 CEP162 CERS3 CES1 CFAP221 CFAP54 CFH CFHR1 CGNL1 CHI3L2 CHIT1 CHORDC1 CHRNA10 CHRNA3 CHRNA6 CLC CLCN4 CLEC12A CLEC4C CLSTN2 CNDP1 CNDP2 COL12A1 COL3A1 COL5A2 COL6A3 COPZ2 CORIN COX7A2L CPD CPLANE1 CPM CPNE6 CRACD CRISPLD2 CRLF3 CRTAM CSF3R CSGALNACT1 CSGALNACT2 CSMD1 CSRP2 CSTA CTH CTSK CTSS CTXN2 CUBN CXCL3 CXCL8 CYBB CYP19A1 CYP3A4 CYP3A43 CYP3A5 CYP3A7 CYTIP DACT2 DAPL1 DAPP1 DAW1 DCDC1 DCDC2 DCN DCPH1 DDAH1 DDI2 DDR2 DDX4 DENND1B DENND2C DENND5A DEPTOR DHRS9 DLEC1 DLGAP2 DMGDH DNAAF1 DNAH10 DNAH11 DNAH12 DNAJA1 DNAJC13 DNAL1 DOCK5 DPYD DRAM1 DRC11 DSP DST DTNA DUSP16 DYSF ECHDC1 ECHDC2 EEA1 EFCAB13 EGF EGLN1 EGR1 EHD4 EHF ELOVL3 ELOVL4 EML1 ENPEP ENPP2 EPB41L3 EPB41L5 EPPIN EPS8 EPYC ERMN ERRFI1 ESRP1 ETS2 EVA1A EXD1 EXOC6B EXPH5 EYA2 F5 FAM107B FAM110B FAM174B FAM217B FAM221A FAM8A1 FAR2 FARP1 FBLN5 FBN1 FBXO15 FBXW7 FCAR FCGR3A FCRLA FEM1C FER1L6 FERMT2 FGFBP2 FGR FH FHIP1A FHL1 FIG4 FN1 FOLR3 FOS FOSL2 FOXG1 FPR1 FPR2 FRK FRMD4B FRMD6 FRY FXYD2 GABRA2 GAL3ST1 GALNT3 GATA3 GBP1 GBP3 GCH1 GCKR GKN1 GLIPR1 GLRB GLRX2 GLYATL3 GNL2 GNLY GNS GOLGA1 GPNMB GPR84 GPX8 GRHL1 GRIN3A GRM1 GSAP GSG1 GSTA1 GSTA3 GUCY2F GXYLT1 GYG1 H6PD HADH HAL HAND1 HDAC9 HEATR5B HEPHL1 HFE HGD HIF3A HK2 HMCN1 HMGA2 HMGN5 HMSD HOATZ HOXA13 HP HPGD HPS4 HYDIN IDO1 IFRD1 IGF1R IL13RA1 IL17C IL18R1 IL18RAP IL1R1 IL1RAP IL1RN IL26 IL4R IL6 IL6R INPP1 INPP4B IPCEF1 ITGA10 ITGA8 ITGAL ITGAV ITGAX ITIH2 ITK ITLN1 JAML KANK4 KCNK18 KDM5B KHDC1 KIAA0319L KIAA0408 KIAA1217 KIAA1549L KIDINS220 KLHL15 KRT25 KRT31 KRT33B KRTAP19-3 LACTBL1 LAIR1 LAMA1 LAMA2 LAMB4 LAMP2 LCN2 LCOR LEKR1 LHX9 LIN28B LITAF LNPK LOC102724197 LONRF2 LRP2 LRRC37A3 LTA4H LTF LYRM4 LYZ MAML2 MAOB MAP2K6 MAP3K2 MAP3K7 MAP3K7CL MAP7D3 MAPK10 MAPK14 MARF1 MAST2 MBP MCC MCTP1 MDGA1 ME1 ME3 MED8 MEF2C MEFV MEIS1 MELTF METTL9 MGAM MGLL MIA2 MICU3 MLKL MLPH MME MMP27 MMP7 MMP8 MMUT MNDA MOCS2 MPP4 MS4A14 MTARC1 MTRR MTTP MTUS1 MTUS2 MYBL1 MYBPC1 MYLK4 MYO10 MYO3B MYO5A MYOF MYOM1 MYPN MYRIP NAALAD2 NAF1 NAMPT NAV2 NAV3 NCOA4 NEB NECAB2 NECAP1 NEDD9 NEK3 NFIL3 NFKBIZ NLRC4 NLRC5 NLRP12 NOMO1 NOMO2 NOMO3 NOP10 NOTCH2 NPC1 NR3C1 NR4A2 NRBF2 NRCAM NRP1 NUPR1 OAS1 OLAH OLR1 OR51T1 OR52E2 OR6B2 ORM1 ORM2 ORMDL1 OSBPL1A OSBPL6 OSCP1 OSR2 OTP P2RY1 PACRG PADI4 PALM2AKAP2 PALMD PAXBP1 PCDHA1 PCDHB6 PCGF6 PCNX2 PDE4D PDGFRB PDLIM5 PDP1 PEX11A PEX3 PF4V1 PHAF1 PHLDA1 PIH1D2 PIWIL2 PKD1L2 PKD2L1 PKP2 PLAAT5 PLAUR PLBD1 PLCL1 PLEK PLIN2 PNLDC1 POLA1 PPARG PPIL6 PPP1R2 PRG4 PRKCG PRKG2 PRLR PRMT5 PRNP PROK2 PRRT4 PTGER3 PTP4A1 PTPRE PTPRK PTPRM QSOX1 R3HDM1 RAB27B RAB29 RAB31 RAP2C RAPGEF4 RAPH1 RASGRP1 RASSF8 RELB RETN RETREG1 RFPL4A RGS2 RGS22 RGSL1 RIMS1 RLIG1 RNASE11 RND3 RNF182 RNF186 RNF20 RORA RP2 RPGRIP1 RSU1 RTN3 RTRAF S100A11 S100A12 S100A8 S100A9 S100P S1PR1 SAGE1 SAMD7 SAT1 SC5D SCG2 SCN3B SCN7A SCUBE2 SDC2 SDC4 SDCBP SEC61G SEL1L3 SEMA3C SEPTIN3 SERAC1 SERINC1 SERPINB10 SERPINB9 SERPINE2 SERPINI1 SERPINI2 SESN1 SETD7 SEZ6L SGK1 SGMS2 SH3BP5 SHROOM3 SIK1 SIKE1 SIRT1 SKAP1 SLA SLC12A2 SLC16A4 SLC16A9 SLC1A3 SLC22A15 SLC22A16 SLC25A24 SLC25A27 SLC26A3 SLC26A4 SLC26A8 SLC37A3 SLC41A2 SLC51A SLC5A4 SLC6A12 SLC6A13 SLC7A11 SLC7A7 SLC9A1 SMAD1 SMARCA1 SMG1 SNX18 SOAT1 SOD1 SOD2 SORCS2 SPATS2L SPTAN1 SPTSSA SRFBP1 SRGN STARD13 STK39 STOM STOML3 STX11 SULF1 SYNE1 SYNE2 SYT11 SYTL3 TAB3 TAPT1 TCN1 TCP11L2 TDRD9 TEKT3 TENM1 TEX55 TG TGFBR3 TGM4 THEM5 TIAM1 TIMM23 TIPRL TLN2 TM2D2 TMEM176A TMEM184C TMEM31 TMEM52B TMEM65 TMEM67 TMEM71 TMPRSS11D TMPRSS3 TMSB4X TMX4 TNFAIP3 TNFAIP6 TNFRSF10B TNFRSF19 TNFSF13B TNPO1 TP53BP2 TP53I11 TPH2 TPM4 TRAF1 TRIB1 TRIB2 TRIM55 TRIM67 TRIM9 TRPS1 TSPAN8 TTC27 TUBB4A TUT7 UAP1 UGCG UGP2 UMODL1 UPP1 USP38 VAMP1 VAMP3 VCAN VEPH1 VIM VNN1 VNN2 VPS8 VSTM1 VTCN1 VWA5A WASHC2A WDR19 WFDC2 WWTR1 XAGE2 XPR1 YPEL5 ZBTB21 ZBTB43 ZFX ZFYVE26 ZKSCAN8 ZNF385D ZNF391 ZNF589
Column: oncotarget-06-18534-s003.xlsx-significantly_downregulated-Name

Paper: PMC4621908
